Paper: PMC12580131
Gene lists read by software from the paper's tables and supplementary files (Rummagene). Names were converted to human gene symbols, whatever the organism studied; row order is not kept.

Column: pore-31-1612181.nxml-TABLE_2-Gene
Genes (7): KRAS SEPTIN9 TP53 PIK3CA EGFR CTNNB1 ERBB2
